Source: Rummagene, which extracts columns of genes from supplementary tables. Genes are given as human symbols even where the study used another organism, and not in the table's order.

Genes (726): FGFBP3, TYRO3, DKK3, NCAM1, GNMT, IFNAR1, BTD, MYORG, PEBP1, ENPP5, MIA, ADAM23, RARRES1, RNASE4, THBS4, UCMA, CFH, SFRP4, RARRES2, CCN4, PRTN3, NTNG1, C1QTNF5, KNG1, PKDCC, DKK2, IGLL1, CLEC4C, TPST1, CLPS, S100A4, NLGN2, FRZB, MATN4, SEMA3G, GHR, SPARCL1, PXDN, EPHB2, CTSH, NPPB, WARS1, GRAMD1C, BPI, FSTL1, VAV1, FCN3, ADH5, COCH, MMP8, SERPINA3, PSAPL1, RNASE3, FCN2, PZP, MMP9, AKR1B1, C7, SLITRK3, RNASE2, C1QL1, SERPINA4, TMEM190, ACP1, LECT2, ART3, HPGDS, LRRC4C, SIGLEC14, PSG3, TIMP4, IL7R, SELP, SIRPA, OXT, GNRH2, NRP1, ALPG, HBZ, COLEC12, IL12RB2, FETUB, FGL1, MGAT2, MANSC4, DKK1, FABP1, CFHR5, AFM, GP6, WFIKKN1, MXRA7, IL5RA, B3GAT3, PCYOX1, PTGR1, AFP, SELPLG, ENDOU, PRCP, PLA2R1, APOH, NOG, RECQL, TYMP, CD200R1, IGFBP7, MMP1, MGP, CD7, MCAM, PSMB1, PLAUR, SVEP1, CREB3L4, IGFBP5, CST6, PATE4, CROT, FMOD, VEGFC, CTSS, RAB6B, CLEC1B, SEMA4D, CACNA2D3, ANGPTL1, LRP8, KIAA1549L, CD33, LANCL1, IL17RB, COL15A1, CPM, CFHR1, SMPD1, PNLIPRP2, CTRB1, SNCA, PLAT, AMY1A, FCRL3, CRLF1, GPC1, CLIC5, SPON2, ICAM1, IL36R, CD177, PIP, SCG3, SCUBE1, MRC2, KLK10, HP, UROS, FCER2, C1QC, ISG15, APOL1, PDGFD, MTRF1L, IL6ST, MANEA, XCL1, CLEC3B, GSTO1, PDLIM4, SWAP70, POGLUT1, ITIH5, NQO1, TIMP3, PGM1, APOF, LHB, NPTXR, CXCL6, CA3, RNASE6, NTM, CKM, IGDCC4, ULBP3, SIGLEC9, DLL1, FKBP7, CDNF, IL1RN, NFASC, FLRT3, PTN, MGAT4B, DPT, CBLN1, RELT, B3GNT8, SERPINA11, NELL1, F10, LILRA5, CSGALNACT2, LMAN2L, TFF1, PCDH9, C4BPA, SIRPB1, ICAM5, CLEC11A, SHBG, PGLYRP1, SCARF2, GFRA2, CLEC12A, B3GALT6, CFHR4, ST3GAL6, CFI, AKR1A1, TREM2, NEGR1, ARSB, HIBCH, NTN4, SEMA3E, TMEM106B, PCSK9, ENTPD5, ST6GALNAC6, SPATA20, CCL4L1, GALP, AOC1, CD55, GLRX2, CTSD, PRXL2A, CDCP1, LRP12, DSG2, FAM3B, TPST2, ESAM, GDI2, CCNH, QSOX2, MFAP2, TGFB1, PF4V1, CXCL11, PIGR, FTCD, FLRT2, RSPO4, QSOX1, C3, IL18RAP, ACE, SPINK2, H6PD, ORM1, NAGPA, ADA2, F13B, ENPP7, LBP, POGLUT3, SIGLEC7, LGALS4, TEPSIN, CRISPLD2, EPHA2, CA13, SIGLEC12, NMRAL1, HGFAC, C1orf56, FGF2, BPIFA2, TIRAP, FAH, CYB5D2, SERPINA1, PDE5A, CCL5, SLAMF7, BST1, ADGRE2, SIRPG, GRN, AP1G2, CNP, FBLN1, RET, RRM2B, OAS1, CA10, IFNLR1, BPNT2, FAM151A, TAPBPL, NMB, SHANK3, IL7, CCL18, UST, LRP11, CD59, MAPK13, LYVE1, DLK1, CD14, FCRL1, PSG4, WFIKKN2, UBASH3B, MAN2B2, TIE1, LRRC15, KLK7, PPIE, SEMA4C, SPINK1, OLFM1, NUDT9, HSP90B1, MMP7, GPC5, IL18R1, MANSC1, IL1R2, AMY2B, REG1A, CREG1, PRDX6, BPIFB1, METTL24, ZG16B, CCL16, LGALS2, NID2, FCGR3B, CST2, ADM, DUT, PREP, RNASE1, TNFAIP6, PENK, ANG, SRL, DCBLD2, PTHLH, ALPP, CNTN4, SPOCK2, CST3, MMP12, POSTN, VEGFA, THSD1, EFEMP1, BCAN, CTSB, CCL15, CPB2, TGFBI, CCL25, TMEM132A, TNFRSF10B, CDON, RFESD, PCBD1, OAF, AZU1, MAN1C1, TNFRSF11A, ADAM12, IL18, CHL1, PLXNC1, NQO2, ARHGAP1, LSAMP, TF, SHMT1, CRYZ, RSPO3, GSTP1, PIANP, ECM1, CRTAC1, CNTNAP2, PGLYRP2, TCN1, IDO1, PEAR1, UNC5D, B4GALT6, POMGNT2, PLAU, LEAP2, CA8, RBP4, CST1, NCAM2, CPB1, UGT1A6, LRIG3, GSN, ADAM22, RNPEP, ERLEC1, PLEKHA7, CHST9, FN1, CTSF, COL18A1, MANBA, GSTA1, HSD17B14, LILRA3, CHST12, REG3G, PLXNB2, PTGDS, LGALS3BP, IFI16, DNAJC30, HPSE, CCL14, TMEM132D, TIMP2, GNPTG, LMNB1, LAMC2, PAM, AKR1C1, SERPINF1, C1RL, ADIPOQ, SEMA5A, KLK8, RGMA, CPQ, B4GALT1, IL16, PDCD5, CLMP, CD274, SIGLEC6, FUT5, CPZ, EGF, SULT2A1, COL6A1, HPX, TREML2, EMILIN3, C1QTNF3, DYNLL2, TEK, CA6, SMOC1, LGMN, NRP2, NTN1, FCRL6, ADH7, IL1R1, SPON1, CBLN4, VIT, PDIA5, OSMR, GFRAL, RPN1, DSC2, FCN1, APOBEC3G, CHRDL2, CPNE1, EBI3, PSAP, CDH11, GLO1, NAGK, FAM20A, LRPAP1, IGF2R, VSIR, ISLR2, ITIH2, MANF, C5, FUT8, LIPN, SELL, ERAP1, CRHBP, PCSK1, MBL2, WFDC5, IDUA, PRSS22, PTPRU, RTN4R, APMAP, PPID, CSF2RB, DNER, S100A7, CD5L, LILRB2, CD8A, SERPINE2, GPX7, CCL23, CP, IL27RA, IL23R, APOB, ADAMTS13, WFDC1, PPT1, LILRB5, IL11RA, CNTN2, SPINT3, B4GALT2, CTSC, LILRA4, TXNDC15, CRTAM, C9, EVA1C, APCS, FAM3D, PCOLCE, AKR7A2, PLXNA1, GALNT16, PRSS57, AGT, DEFB1, FLT4, B3GLCT, TMEM132C, GPNMB, REG4, CA1, VWC2, GFRA1, ROR1, ERO1B, GNLY, GAA, CCN5, MAPKAPK2, PLA2G2A, GP1BA, CST7, CST4, SECTM1, ADH4, LEPR, ALCAM, ECH1, ADAM19, ERAP2, RMDN1, RETN, CNDP1, CNTN5, IL17RA, GP5, CCDC126, MSMB, NTRK3, PDCD1LG2, ESD, LCT, CASP3, CLN5, PROK2, IL12B, CCL27, AHSG, CD300A, MAN1A2, HS6ST1, CRISP2, CHIT1, SERPINF2, UNC5C, FCRL4, GGH, KIAA2013, SPINK5, PDGFRB, NPTX1, EDAR, DPP7, IGFLR1, DPEP1, POFUT3, PPIL1, IL15RA, QDPR, CCL3L1, KYAT3, IL1RAP, IL17RD, F11, DEFA1, CST5, LILRB1, UXS1, LPA, ASPH, PDIA3, ENTPD1, HDGF, CRP, IL10RB, F7, CCL8, THBS2, RIDA, HDHD2, MMP10, ARFIP1, SEMA3C, ART4, CPA4, MFGE8, LGALS3, CD48, ASIP, LILRA6, TCN2, NPW, CBR3, KLRB1, INPP5B, SCARF1, GKN2, VWA2, OLFM2, TREML1, GLCE, ACP6, NAAA, BTNL8, LAG3, NUDT12, OBP2B, CCN2, PI3, POFUT1, EPHB6, CNTFR, FAM171B, CYTL1, CSF1, HSPB1, SPINK6, ALDH3A1, CEL, SPOCK3, MPO, OSCAR, CBR1, CD300C, SOD3, KDR, BOC, MTHFS, NEO1, CD300E, QPCT, ACHE, PYY, CPXM1, JAM3, NT5C, CAPG, GLTPD2, CRELD1, QPCTL, ATP1B2, CALCOCO2, HAVCR2, LRRN1, XXYLT1, TNFRSF19, TNFRSF6B, CXCL10, PLG, KLK13, RGMB, ICOSLG, LGALS9, ST3GAL1, FUT3, NCR1, TREM1, GZMM, CCL4, SPINT2, PTGFRN, PPA1, APOA5, DEFB104A, ASPN, APOA1, LY9, PCOLCE2, CXCL16, ACP5, FGFR3, SFTPB, FCGR2B, CNTN1, GSTM3, NPNT
Column: pone.0322098.s003.xlsx-Sheet1-exposure

Paper: PMC12083898
